Paper: PMC3298421
Gene lists read by software from the paper's tables and supplementary files (Rummagene). Names were converted to human gene symbols, whatever the organism studied; row order is not kept.

Column: mv-v18-547.nxml--Target_Genes
Caption: and TJP1 (tight junction protein-1 ZO1) were used for analysis and are listed in **Table 1**  Primers Used for Real Time RT–PCRNCAM1TFAP2BCDK15MEIS1COL8A1THY-1CDH2TJP1GAPDH
Genes (8): GAPDH, NCAM1, TJP1, COL8A1, MEIS1, CDK15, CDH2, TFAP2B
